Paper: PMC5021945
Gene lists read by software from the paper's tables and supplementary files (Rummagene). Names were converted to human gene symbols, whatever the organism studied; row order is not kept.

Column: srep33273-s2.xls-Supplementary_Table_S2-Supplementary_Table_S2_Probe_design_for_measuring_the_expression_of_the_536_genes_based_on_nCounter_platform
Caption: Supplementary Table S1-S10
Genes (523): NCAPH, STAT2, FN1, PLAC8, JAG1, PRTN3, CRISPLD2, SMAD3, RPL38, RAB31, MAP2K4, FAP, RALGAPA2, SPARC, ANG, NUMB, OLR1, LOX, SPOCK1, CDK8, NOS3, STMN4, STOX2, AXIN2, MORC4, ITM2A, CCL18, LEF1, MMP7, CTNNB1, THY1, AEBP1, CYP7A1, ARL1, FBXW7, EPHB2, NUAK1, CKS2, LBH, SCOC, COL5A1, KITLG, EIF2S1, EFS, MEOX2, GTF3C5, CALR, APCDD1, COPS8, SLIT2, APC, MSH6, RNF11, PPM1G, AREG, SFRP4, FZD1, PBK, RPS10, RAB11FIP1, NEU3, CDH1, TACC1, TCF4, OGDH, IRAK3, ADCY8, RPS20, TIMP1, TLE1, PTGS2, DKK4, IGFBP4, CHD2, PDHB, PIK3CA, SPRY4, KDR, TGM3, POLD2, PLAU, SLC26A1, FGFR4, AXL, TRIM2, FRYL, SCNN1B, SEC62, ADAM17, BIRC5, YWHAH, HIF1A, ACTB, ABCE1, TIMP3, TCF3, PSMC1, SLC1A2, RSPO2, STX7, LAT, ATG5, ADORA1, DPEP1, CRABP1, NRG2, ASCL2, FGFR1, ZEB1, ATP2B4, CXCL13, FOXO1, VIM, CXCL10, ATF6B, EPPK1, RAB11FIP2, BMP4, REG4, PSMD9, TACC2, TNFAIP6, G3BP2, PTEN, DNAJB9, ABCC9, COPS5, ACKR3, IGF1, HCFC1, HMMR, GZMB, IGF1R, SCN3B, HECW2, VDR, IL11, WNT1, IGF2, DTL, SIPA1L1, DUSP6, EIF2B2, GLT8D2, PAK3, HTRA1, CDCA3, CHEK1, IER3IP1, ID2, CEACAM1, AKAP12, CASR, APOBEC3C, ETS2, APOC1, AXIN1, AKAP6, PTPRD, CCNF, PSAT1, RAI14, VGLL3, PSMD14, MLH3, APOBEC3G, DUSP3, CLDN1, PADI4, SERPINF1, SULF1, TAGLN, NUCB1, CCT7, TXN, NANOG, MXRA5, CCN4, DENND2A, CHEK2, IDO1, NEDD4L, COL11A1, PIK3CG, ADAM10, BRI3, ADARB2, LHFPL6, ANGPTL2, ZFPM2, HAT1, AURKA, CXCL11, CD24, WWP1, TP63, SERPINB5, VCAN, DCTD, SDC2, CASP3, BGN, MLH1, ASCL1, ASB13, EGFR, TNPO1, NOX4, TGM2, IGFBP7, CD38, FBL, EIF3D, MDFIC, RRM2, EPHB3, PTPRT, PTK2, MSN, GSK3B, ANK2, TMEM14A, THOC2, HLA-C, MYOT, KCNAB1, CXCL8, SPDYA, CITED2, CDX2, CSN3, HNF4A, LUM, TGFBR1, CIRBP, OLFM4, EGF, WHRN, COL5A2, ZEB2, CDX1, CA2, EPHA3, PCP4, XAF1, GPR171, S100A3, ATM, HES1, RPS11, AGXT, AHNAK2, DDIT3, MAP1B, RPN2, PSMD8, RPL27, PRKN, CD109, GLI3, ITCH, NEK2, SOX9, BSG, DCC, ECM2, BABAM2, CDH11, NQO1, ADAMTS12, ZNF410, DCN, PDGFC, TMX1, TP53, SLC26A3, INHBA, SLC4A4, CAVIN1, ADAM12, ATF2, COL10A1, RCN3, MXRA8, HECW1, STK3, SLC25A30, COL3A1, FOXJ3, DUSP5, SPP1, MCC, RPL27A, WNT5A, CTSA, PPARG, ELK4, GREM1, TIMM17A, COL6A2, PPP2R2A, CCN2, TCF7L2, NME7, PCOLCE, LIFR, NOX1, TCF7, VEGFA, GAS1, OSBPL2, EGR1, SUMO2, NKD1, COL6A3, THRAP3, CSE1L, B4GALT3, MMP13, SOX4, ICAM1, PRRX1, PFKL, MFAP5, TIMP2, GCNT3, DACH1, CLDN4, NKD2, MS4A12, CYP2E1, KLF5, TWIST1, TGFA, PRKD1, SRC, HEYL, GPNMB, LRIG1, ECM1, MMP9, PWP1, MMP2, TRIM33, TEX11, CD44, POSTN, NEDD4, CXCL12, CXCR4, RNASE2, CAMK2G, DZIP1, KRT20, GSPT1, HBEGF, H2AZ1, SETBP1, AHI1, TIAM1, ZFC3H1, DPYD, UGGT1, TGFB1, MYCN, TGFBR2, LGALS1, GRPR, BMPR1A, MAD2L1, TRAF3IP3, IGFBP6, ASPN, SMAD4, HS3ST5, BTC, ITGB4, MST1R, SFRP1, MMRN2, ARHGEF11, PQBP1, RPL37A, METTL9, PSMC2, MMP14, NUFIP1, LRIG3, DLGAP5, MSH2, CIAO1, FAS, QKI, JUP, SMURF2, EXT2, FABP7, MUTYH, TMEM45A, FGFR3, COL12A1, OLFML2B, CAV1, CLIC2, MET, MYC, NDEL1, LDLRAP1, THBS2, RPS5, DPYSL3, POLD3, ADAM29, BTRC, LCN2, SELENBP1, PDGFRB, TMEM97, PWWP3B, HSPE1, PLP1, RNF216, GJA1, KRAS, SYT17, SAR1A, NID2, DNMT1, TENT5A, GHRHR, TSPAN7, PTPRJ, WWP2, DLL1, CFH, ANXA2, SACM1L, SOAT1, IL2RB, PPARA, BRAF, AK1, PCK1, TGFB3, CTSK, DDX3X, BMP2, SNAI2, CLCA4, CDK10, TFEC, FZD4, TLK1, ANTXR1, XPNPEP1, COL1A2, PKD2, CLDN2, NME1, FBLN5, MRAS, UBE2L3, CDH17, SRPX, PRKCB, PHKG1, TNFRSF11A, ACYP2, RASSF2, PPP2R1B, INSIG2, FABP1, FBN1, LGR5, ARMCX1, SMG6, EREG, CCNB1, FBLN1, CDC42SE1, EIF2S2, BNC2, MGP, MRC2, SCEL, PDLIM5, KTN1, SNAI1, SET, CNPY2, SNU13, EFEMP2, ADAM9, CAPG, SMURF1, APC2, MMP1, CD93, RAB25, RBMS1, CHUK, EPM2A, RPLP2, COPZ2, TYMS, RPS19, ZNF148, TFG, CCND1, RNF25, MAPK1, CRIPTO, IGFBP1, UCK2, GBP1, TPX2, COL1A1, GNAS, MT-ND4, CXCL9, EPGN, IGFBP5, AMACR

Column: srep33273-s2.xls-Supplementary_Table_S4-Supplementary_Table_S4_Cox_regression_results_for_516_common_genes
Caption: Supplementary Table S1-S10
Genes (515): KDR, ARMCX1, PRKD1, MMP13, PLAC8, EPM2A, DNAJB9, NCAPH, CLDN1, MYC, COL5A1, IRAK3, MMP1, SRPX, MUTYH, WWP1, HLA-C, TYMS, CD38, DACH1, NQO1, SPARC, IGFBP4, PADI4, SMG6, SFRP1, KRAS, CCND1, BRAF, RBMS1, PWP1, AREG, SNU13, STOX2, CYP7A1, LOX, TCF3, CDX2, TACC2, RSPO2, SYT17, PSMC2, GLI3, SDC2, FN1, LRIG1, LGALS1, GCNT3, PCP4, AKAP12, MGP, APOBEC3C, NKD1, CAV1, YWHAH, VEGFA, SLC26A3, ATG5, CCNF, MYCN, IER3IP1, MAD2L1, UCK2, COL6A2, DCC, DUSP3, PWWP3B, NOX4, PTK2, PCK1, ATF6B, BNC2, NME7, KLF5, PKD2, COL5A2, PPARA, NOX1, TGFBR1, DLGAP5, SMAD4, GZMB, APC, OLFM4, QKI, HAT1, WNT1, LDLRAP1, APOBEC3G, CTSK, UBE2L3, ANG, RALGAPA2, DCN, CXCL10, TCF7L2, CTNNB1, IGFBP6, ADAM12, CSN3, SLC26A1, LGR5, CD109, ATM, FGFR4, SNAI1, FOXO1, PTPRD, SNAI2, CDH17, EPHB3, MSH6, PLAU, EPGN, ASPN, PSMD14, CDH1, SACM1L, BRI3, CSE1L, KRT20, OLR1, EIF2B2, ABCE1, PDGFC, SLC1A2, GRPR, GLT8D2, FBN1, ZNF410, MSH2, OSBPL2, APOC1, CNPY2, ITCH, RPS5, CXCL12, ARL1, STX7, GSK3B, BIRC5, RPS10, CAPG, TP63, LRIG3, CCN2, TFG, COPZ2, FBLN1, TXN, PPP2R2A, RPL37A, TCF7, FOXJ3, COPS5, EIF2S1, PAK3, XAF1, RPS19, CFH, MFAP5, TLE1, TNFRSF11A, SULF1, CLCA4, RPN2, PSMD9, ID2, ASCL2, EPHB2, KITLG, RPS11, MET, SPP1, DUSP6, SERPINF1, LBH, MCC, AXIN2, IL11, TACC1, FBLN5, WWP2, SUMO2, VGLL3, CDK10, SLIT2, PRKCB, CXCL13, CITED2, CKS2, TMX1, PTPRJ, SLC4A4, SOX9, JAG1, HMMR, TNFAIP6, CLIC2, RAB11FIP1, DNMT1, FABP7, RNASE2, RAB11FIP2, SCN3B, SAR1A, COL1A2, TGM2, IL2RB, ECM1, CRISPLD2, DPYSL3, INSIG2, TGM3, GHRHR, RPS20, ADAM9, MMP2, EIF2S2, OGDH, BGN, PRRX1, CD24, NANOG, HS3ST5, TMEM45A, PRTN3, CXCR4, CXCL9, TGFB3, RPL38, APC2, KTN1, PPM1G, POLD3, IGF1, AEBP1, VCAN, GPNMB, CHEK2, STK3, MRC2, IGFBP1, BMP4, MYOT, GPR171, OLFML2B, ADARB2, BSG, CDH11, IGFBP5, TP53, NRG2, EPPK1, NUFIP1, FABP1, ADAM10, COL12A1, FZD4, SERPINB5, WNT5A, SMURF1, ZEB2, SETBP1, PCOLCE, ADAM17, ITM2A, ZFPM2, WHRN, CCN4, MAP1B, BTRC, PTGS2, PIK3CA, PLP1, TFEC, ANGPTL2, RCN3, ANK2, TIAM1, ETS2, PIK3CG, MMP9, TENT5A, CCL18, LUM, THRAP3, REG4, PPP2R1B, XPNPEP1, RNF11, IDO1, CALR, ICAM1, STAT2, RPL27, TRIM33, SLC25A30, RAB31, BMP2, NEK2, RRM2, TAGLN, GNAS, JUP, TPX2, ASCL1, B4GALT3, ADCY8, ASB13, UGGT1, CIAO1, SMAD3, DLL1, RASSF2, EXT2, MDFIC, EFEMP2, NOS3, NID2, ECM2, LCN2, AGXT, LAT, SCOC, PQBP1, AKAP6, NEDD4, AHNAK2, H2AZ1, ATP2B4, MMRN2, CLDN4, DUSP5, EGF, NUAK1, FBL, ITGB4, CHUK, ACYP2, PDGFRB, KCNAB1, EFS, MSN, FBXW7, FRYL, NUCB1, PDHB, DKK4, MORC4, DDX3X, ANXA2, POLD2, TSPAN7, HTRA1, BABAM2, STMN4, NEU3, CA2, G3BP2, PPARG, COL6A3, TCF4, DPYD, CXCL11, EGR1, PHKG1, CD44, MLH1, AURKA, NKD2, CASP3, METTL9, RNF216, APCDD1, ZEB1, RPLP2, DZIP1, MMP14, TRIM2, DDIT3, PTEN, SELENBP1, SFRP4, SOX4, MXRA8, GJA1, CASR, CEACAM1, TGFA, COL10A1, ZFC3H1, GBP1, TLK1, SCEL, RAI14, IGF1R, DCTD, TNPO1, CIRBP, DENND2A, AMACR, SEC62, PFKL, SET, BTC, CAVIN1, CD93, NUMB, COPS8, NEDD4L, CLDN2, EGFR, EREG, CDCA3, CCNB1, PBK, PSAT1, POSTN, HES1, ARHGEF11, FGFR3, TIMP1, EIF3D, GTF3C5, SCNN1B, IGFBP7, PSMC1, LEF1, ATF2, THBS2, CHD2, FAP, COL3A1, CYP2E1, MXRA5, MRAS, CDC42SE1, EPHA3, CDX1, SPOCK1, DTL, BMPR1A, TWIST1, CAMK2G, CCT7, SPRY4, GREM1, MAP2K4, INHBA, ANTXR1, S100A3, ACKR3, VIM, LIFR, NDEL1, COL1A1, COL11A1, AHI1, LHFPL6, AK1, HCFC1, AXIN1, FGFR1, CXCL8, SPDYA, THOC2, MS4A12, AXL, CRABP1, PTPRT, SOAT1, TEX11, MLH3, TGFB1, CRIPTO, MMP7, PDLIM5, HBEGF, TIMP3, ADAM29, VDR, HSPE1, THY1, CDK8, ADORA1, HEYL, MST1R, RNF25, NME1, SMURF2, DPEP1, CTSA, FAS, PRKN, SRC, RAB25, ACTB, CHEK1, ZNF148, TGFBR2, TIMM17A, TMEM97, TRAF3IP3, HNF4A, ABCC9, MEOX2, ELK4, PSMD8, FZD1, HIF1A, GSPT1, ADAMTS12, TMEM14A, GAS1

Column: srep33273-s2.xls-Supplementary_Table_S5-Supplementary_Table_S5_Signature_genes_used_in_Figure_5_and_Figure_6
Caption: Supplementary Table S1-S10
Genes (65): TEX11, PFKL, ITM2A, IER3IP1, ANG, GPR171, PDHB, AHI1, CSN3, COPS8, UGGT1, SLC25A30, MGP, EPPK1, PDLIM5, HES1, CHD2, PRTN3, DCTD, VDR, EXT2, ASB13, CITED2, EGR1, DENND2A, TACC1, EPHB3, ADAMTS12, ACTB, TIMM17A, ANXA2, SPDYA, WHRN, LAT, SAR1A, CYP2E1, APOC1, IGFBP4, SYT17, TMEM14A, CD24, PWWP3B, CRABP1, SOAT1, CFH, CIAO1, NQO1, KLF5, TACC2, S100A3, RPN2, SPRY4, HS3ST5, CAPG, POLD3, MYOT, ARL1, AK1, EPM2A, CDK10, XPNPEP1, LGR5, THOC2, TSPAN7, CD44
